Source: Rummagene, which extracts columns of genes from supplementary tables. Genes are given as human symbols even where the study used another organism, and not in the table's order.

Genes (202): AASDHPPT, ADAMTS16, ADCY9, ALDH18A1, ALDH9A1, ALPI, ANPEP, ANTXR2, ARID3A, ATP5MG, B4GAT1, BICD2, BTF3L4, C1D, C1QTNF6, C2orf76, CASP7, CBX2, CCL26, CCNDBP1, CCNP, CDC40, CDCA7L, CDK14, CDKN1A, CEP20, CHAC1, CHST14, COPS7A, COX5A, CYP1B1, CYSRT1, DBT, DENND5A, DICER1, DNAJC19, DUSP10, DUSP6, DYNLT3, EDN1, EFEMP1, ELFN2, ELL2, ELOA, ELOVL5, EMC7, ENC1, ENTPD4, ESPN, ETV4, ETV5, F12, FABP3, FAM229B, FAM78A, FBN1, FGFBP1, FJX1, FSD1, FTH1, G3BP2, GANAB, GAST, GDF15, GGT7, GINM1, GLYR1, GMFB, GNPTAB, GOLGA2, GPR137B, GPRC5A, GSTA4, H2AZ1, HIBADH, HMOX1, HSD17B7, HSDL2, HTRA1, IGFBP3, ISG15, ITGA2, KCNK3, KDELR3, KDM1B, KIF26A, KLHDC10, KLHDC3, KLHL42, LIMK1, LIMS1, LIPA, LMTK3, LPCAT1, LTBP1, LYPD6, MACF1, MACIR, MAOB, MESD, MEX3D, MFN1, MKNK2, MMP28, MMP7, MPHOSPH6, MRS2, MSRB2, MT2A, MTM1, MTSS2, MYEOV, NAA50, NADK2, NCEH1, NCR3LG1, NHSL3, NMI, NPTXR, NT5E, NTN4, NUP43, OGA, OGFR, OLR1, OSBPL5, OSTM1, PABPC4, PCNX3, PDK4, PDXDC1, PERP, PHLDA1, PITPNB, POLR2G, PPP1CA, PPP2R1B, PRRC1, PSCA, PTGS1, PTS, RAB26, RAD23A, RAP1GAP2, RGS19, RHEBL1, RHOU, RPL4, RS1, RSAD1, RYR2, SAMHD1, SEC13, SERPINE2, SET, SHLD2, SLC16A6, SLC17A5, SLC25A30, SLC38A2, SLC7A11, SMPD1, SMUG1, SOWAHC, SPINK6, SRP9, SSTR1, SSU72, SURF2, TBC1D9, TBK1, TBX3, TCF3, TCOF1, TMED10, TMEM205, TMEM256, TMEM39A, TMT1A, TNS2, TOR1AIP1, TPM3, TPM4, TRIML2, TRNP1, TSPAN13, TSPAN3, TUFT1, TVP23B, UBP1, UPK3B, USF2, USO1, VOPP1, ZDHHC16, ZDHHC18, ZDHHC20, ZMAT3, ZMYND11, ZNF616, ZNF664, ZW10
Column: 13062_2024_549_MOESM1_ESM.xlsx-OE-192-group

Genes (207): ACBD3, ACO2, ADAM15, ADAMTS15, AKAP12, AKIRIN1, AKR1C1, AKR1C3, AKTIP, ALDH4A1, ANPEP, ANXA9, ARF3, ARID3A, ARL6IP5, ATF1, ATP11C, ATP6V0E2, ATP6V1F, ATPSCKMT, BLOC1S6, BNIP2, BRPF1, BTF3L4, BTG2, C19orf33, CBFA2T3, CBFB, CBX2, CCND1, CCNP, CD164, CD70, CD82, CDC37L1, CDC42EP5, CDCA7L, CDKN1A, CDR2, CEP20, CFL2, CHAC1, COL16A1, CREB3L3, CROT, CSDC2, CTTNBP2NL, CUL4B, CYP1B1, DDAH1, DENND5A, DHCR7, DOT1L, DUSP9, EHF, ELOVL3, EPS8L3, ERGIC2, EXTL2, FABP3, FAM167B, FBXO2, FBXO44, FERMT2, FGFBP1, FMR1, FOXP4, FRAT2, FSD1, FZD6, G3BP2, GADD45A, GANAB, GDF15, GFPT1, GIPC1, GLTPD2, GMFB, GNS, GOT2, GPR137B, GSN, GYG1, H2BC11, H2BC17, H2BC5, HIGD2A, HINT3, HSDL2, IDH1, IL6ST, ISCA2, ITPRIPL2, KCTD17, KDELR3, LPCAT1, LRRFIP1, MAGT1, MED11, MED27, MESD, MINDY2, MMP28, MRS2, MT-ATP8, MUC1, MYC, MYRF, NAA50, NACC1, NEMP1, NMB, NNMT, NOLC1, NUCKS1, NUDCD3, NVL, OGFR, ORC6, OSBPL5, OSTM1, PCBD1, PCNX3, PDXP, PDZK1IP1, PERP, PHACTR2, PHLDA3, PHOSPHO1, PLAAT4, PLEKHA2, PNPLA6, PODXL2, PPP1R14B, PRDX4, PRKAA2, PRKAR1A, PRMT6, PSCA, RAB11FIP2, RAD23A, RALA, RARRES2, RASL11A, RETREG1, RGS19, RPS27L, RUFY2, RYR2, SAMTOR, SDCBP, SECTM1, SETD7, SHISA4, SHKBP1, SHLD2, SLC25A30, SLC35B4, SLC35F3, SLC39A6, SLC3A2, SLC51B, SLC7A5, SLC9B2, SMN1, SNAPIN, SPCS2, SPINK1, SPTY2D1, SQOR, SRGN, SRPRA, SSTR1, STRA6, STX12, STX2, SUOX, TAB3, TCEAL4, TCF3, TENT5B, TEX30, TGFBR3, TM4SF1, TMED5, TMEM263, TMEM37, TMEM87A, TOR1AIP1, TP53INP1, TPM4, TRAF3, TRNP1, TSPAN1, TXNRD1, UBP1, UNC5B, VSIR, WNT6, YWHAZ, ZCCHC3, ZDHHC16, ZDHHC18, ZNF616, ZNF664, ZNF860, ZW10
Column: 13062_2024_549_MOESM1_ESM.xlsx-OE-194-group

Genes (48): ANPEP, ARID3A, BTF3L4, CBX2, CCNP, CDCA7L, CDKN1A, CEP20, CHAC1, CYP1B1, DENND5A, FABP3, FGFBP1, FSD1, G3BP2, GANAB, GDF15, GMFB, GPR137B, HSDL2, KDELR3, LPCAT1, MESD, MMP28, MRS2, NAA50, OGFR, OSBPL5, OSTM1, PCNX3, PERP, PSCA, RAD23A, RGS19, RYR2, SHLD2, SLC25A30, SSTR1, TCF3, TOR1AIP1, TPM4, TRNP1, UBP1, ZDHHC16, ZDHHC18, ZNF616, ZNF664, ZW10
Column: 13062_2024_549_MOESM1_ESM.xlsx-Common_target_genes-group

Paper: PMC11487860
